Paper: PMC7222158
Gene lists read by software from the paper's tables and supplementary files (Rummagene). Names were converted to human gene symbols, whatever the organism studied; row order is not kept.

Column: 12031_2019_1452_MOESM1_ESM.xlsx-Лист1-Ensembl_gene_id; 12031_2019_1452_MOESM1_ESM.xlsx-Лист1-Gene_symbol
Caption: Bioinformatics analysis of RN**A**  (XLSX 14 kb)
Genes (28): AKAP6 APCDD1 COL23A1 COMP CPE CXCL14 CXCL6 CYGB EFNB2 EPDR1 FBN2 FRAS1 GPR37 GRIK2 HR IL17RB INHBA LBH LMCD1 NFATC2 PTGS2 RARRES2 RUNX3 SCN9A SEMA5A SFRP2 TIMP3 TNS3

Column: 12031_2019_Article_1452.nxml--Group
Caption: (Bonferroni corrected) and all types of GO-term-to-gene connections. Significant terms are presented in Table **3**  Functional clusters selected according to the results of the bioinformatics analysisGroup 1PTGS2RARRES2SFRP2Group 2GRIK2SCN9AGO:0051966Group 3LMCD1NFATC2GO:0051155EFNB2GO:0097720GO:0033173
Genes (8): EFNB2 GRIK2 LMCD1 NFATC2 PTGS2 RARRES2 SCN9A SFRP2
